Gene lists read by software from the paper's tables and supplementary files (Rummagene). Names were converted to human gene symbols, whatever the organism studied; row order is not kept.

Genes (883): AARS1, ABCC1, ABCD3, ABCE1, ABCF1, ABHD6, ACACA, ACAD9, ACADM, ACADVL, ACAP1, ACAT1, ACAT2, ACLY, ACOT7, ACOX1, ACTB, ACTN1, ACTN4, ACTR1A, ACTR2, ACTR3, ADA, ADAR, ADH5, AGPS, AHCY, AHSA1, AIFM1, AIP, AKR1B1, AKR7A2, AKT1, AKT2, ALB, ALDH18A1, ALDH5A1, ALDH9A1, ALDOA, ALG8, ANP32A, ANP32B, ANXA1, ANXA11, ANXA2, ANXA6, AP1M1, AP2A2, AP3D1, APEH, APEX1, API5, ARCN1, ARHGAP45, ARHGDIB, ARHGEF1, ARHGEF2, ARID1A, ARPC1B, ARPC2, ARPC3, ARPC4, ATAD3A, ATIC, ATL3, ATP1A1, ATP2A2, ATP5F1A, ATP5F1B, ATP5F1C, ATP5F1E, ATP5MJ, ATP5MK, ATP5PB, ATP5PD, ATP5PO, ATP6V1E1, ATXN10, ATXN2L, AURKA, AURKB, BANF1, BAZ1A, BCAP31, BCCIP, BCLAF1, BLMH, BRSK2, C11orf98, CAD, CALR, CAMK1D, CAMKK2, CAND1, CANX, CAP1, CAPG, CAPN1, CAPRIN1, CAPZA1, CAPZA2, CAPZB, CARHSP1, CARM1, CARS1, CAT, CBX3, CCAR2, CCT2, CCT3, CCT4, CCT5, CCT6A, CCT7, CCT8, CDC37, CDC42, CDK1, CDK11A, CDK12, CDK16, CDK2, CDK4, CDK5, CDK6, CDK7, CDK9, CELF2, CERS2, CES3, CFL1, CHCHD3, CHD4, CHEK2, CHORDC1, CIRBP, CISD1, CKAP5, CLIC1, CLPTM1L, CLTC, CLUH, CNN2, COPA, COPB1, COPE, CORO1A, COTL1, COX4I1, COX5A, COX7C, COXFA4, CPSF7, CPT1A, CPT2, CRIP1, CS, CSE1L, CSK, CSNK2A1, CSNK2A2, CSTB, CTNNBL1, CTPS1, CTSA, CUL2, CUL4A, CYB5B, CYB5R3, CYCS, CYFIP2, DAD1, DARS1, DBN1, DCD, DCK, DCTN1, DDB1, DDOST, DDX1, DDX17, DDX18, DDX21, DDX23, DDX24, DDX39B, DDX3X, DDX42, DDX46, DDX5, DDX50, DDX6, DEK, DHCR24, DHRS7, DHX15, DHX36, DHX9, DIAPH1, DIS3, DKC1, DNAAF5, DNAJA1, DNAJA2, DNM1L, DNM2, DNMT1, DOCK2, DPP3, DPYSL2, DSG1, DSP, DTYMK, DYNC1H1, DYRK1A, EDC4, EEF1A1, EEF1B2, EEF1D, EEF1G, EEF2, EFTUD2, EIF1, EIF2AK2, EIF2B2, EIF2S1, EIF2S2, EIF2S3, EIF3A, EIF3B, EIF3C, EIF3D, EIF3E, EIF3F, EIF3H, EIF3K, EIF3L, EIF4A1, EIF4A2, EIF4A3, EIF4B, EIF4G1, EIF4G2, EIF4H, EIF5, EIF5A, EIF5B, ELAC2, ELAVL1, ELMO1, ELOB, ENO1, ENO2, EPRS1, ERH, ESD, ESYT1, ESYT2, ETF1, ETFA, EWSR1, EZR, FABP5, FAH, FAM120A, FANCI, FARSB, FASN, FDFT1, FDPS, FECH, FEN1, FER, FERMT3, FH, FKBP1A, FKBP3, FKBP4, FKBP8, FLG2, FLII, FLNA, FLNB, FMNL1, FNBP1, FTO, FTSJ3, FUBP1, FUS, FXR1, G3BP1, G6PD, GABARAPL2, GALNT2, GANAB, GAPDH, GAR1, GART, GATD3, GBF1, GCN1, GDI2, GET3, GFPT1, GLOD4, GLRX, GLRX3, GLS, GLUD1, GMFG, GMPS, GNAI2, GNAS, GNL1, GOT2, GPI, GRPEL1, GSK3A, GSK3B, GSPT1, GSR, GSTM1, GSTO1, GSTP1, GTF2I, H1-10, H1-2, H1-3, H1-4, H1-5, H2BC17, HACD3, HADH, HADHA, HADHB, HARS1, HAT1, HCFC1, HCLS1, HDAC1, HDGF, HEATR1, HIBCH, HK1, HLCS, HMGB1, HMGB2, HMGB3, HNRNPA0, HNRNPA1, HNRNPA2B1, HNRNPA3, HNRNPAB, HNRNPC, HNRNPD, HNRNPDL, HNRNPF, HNRNPH1, HNRNPH3, HNRNPK, HNRNPL, HNRNPM, HNRNPR, HNRNPU, HNRNPUL1, HNRNPUL2, HP1BP3, HPRT1, HSD17B10, HSD17B12, HSD17B4, HSP90AA1, HSP90AB1, HSP90B1, HSPA1A, HSPA4, HSPA5, HSPA8, HSPA9, HSPD1, HSPE1, HSPH1, HUWE1, HYOU1, IARS1, IARS2, IDH2, IDH3B, IDI1, IFI16, IGF2BP1, IGF2R, ILF2, ILF3, IMMT, IMPA1, IMPDH2, IPO4, IPO5, IPO7, IQGAP1, IRAK1, IRAK4, ISG15, ISY1, ITK, JUP, KARS1, KCNAB2, KHDRBS1, KHSRP, KPNA1, KPNA2, KPNB1, KRT1, KRT10, KRT13, KRT14, KRT16, KRT2, KRT5, KRT9, KTN1, LARS1, LASP1, LBR, LCK, LCP1, LDHA, LDHB, LIMK1, LIMK2, LMAN1, LMAN2, LMNB1, LOC102724594, LONP1, LRPPRC, LRRC59, LSM2, LUC7L2, LUC7L3, LYPLA1, LYPLA2, MACROH2A1, MAGOHB, MAP1A, MAP2K1, MAP2K2, MAP2K5, MAP3K7, MAP4, MAP4K1, MAP4K2, MAP4K4, MAP4K5, MAPK1, MAPK11, MAPK12, MAPK14, MAPK3, MAPK8, MAPK9, MAPRE1, MARK2, MAST3, MASTL, MAT2A, MAT2B, MATR3, MCCC1, MCM2, MCM3, MCM4, MCM5, MCM6, MCM7, MDH2, ME2, MIF, MLEC, MOB1B, MSI2, MSN, MT-ATP6, MT-CO2, MTA1, MTCH2, MTHFD1, MTPN, MTX1, MYBBP1A, MYH10, MYH9, MYL12B, MYL6, MYO1B, MYO1G, NAA15, NAP1L1, NAP1L4, NAPA, NARS1, NASP, NAT10, NCAPD2, NCAPG, NCAPH, NCBP1, NCKAP1L, NEK1, NEK3, NEK9, NHERF1, NIT2, NME2, NNT, NOC2L, NOC3L, NOLC1, NONO, NOP14, NOP2, NPM1, NRDC, NSDHL, NSF, NTPCR, NUCLEOLIN, NUDC, NUDT21, NUMA1, NUP155, NUP210, NUP93, OCIAD2, OSBP, OXCT1, OXSR1, P4HB, PA2G4, PABPC1, PABPC4, PABPN1, PAFAH1B3, PAICS, PAK1, PAK2, PAPSS1, PARK7, PARP1, PC, PCBP1, PCBP2, PCCA, PCID2, PCNA, PDCD6IP, PDHA1, PDIA3, PDIA4, PDS5A, PDS5B, PEBP1, PFAS, PFDN2, PFDN5, PFKL, PFKP, PFN1, PGAM1, PGD, PGK1, PGM1, PGM2, PHB1, PHGDH, PITPNB, PITPNC1, PITRM1, PKM, PLCG1, PNP, PNPLA6, PPA1, PPIA, PPIB, PPID, PPM1G, PPME1, PPP2R1A, PPP2R5D, PPP6C, PRAF2, PRDX1, PRDX2, PRDX3, PRDX5, PRDX6, PREP, PRKAA1, PRKAB1, PRKAG1, PRKCQ, PRKCSH, PRKDC, PRMT1, PRMT5, PRPF19, PRPF8, PRPS1, PRRC1, PSAT1, PSIP1, PSMA1, PSMA3, PSMA4, PSMA5, PSMA6, PSMA7, PSMB1, PSMB2, PSMB3, PSMB4, PSMB5, PSMC1, PSMC2, PSMC3, PSMC5, PSMC6, PSMD1, PSMD11, PSMD12, PSMD13, PSMD14, PSMD2, PSMD3, PSMD7, PSME1, PSME2, PSME3, PSMG1, PTBP1, PTGES3, PTK2B, PTPRC, RAB10, RAB1B, RAB5C, RAB7A, RAC1, RAC2, RALY, RAN, RANBP1, RANGAP1, RARS1, RB1, RBBP4, RBM14, RBM3, RBM39, RBM4, RCC2, RFC2, RHOA, RIPK1, RNASEH2A, RNASEH2B, RNASEH2C, RNF213, RPA1, RPL10A, RPL17, RPL19, RPL24, RPL27A, RPL29, RPL32, RPL37, RPL4, RPL5, RPL6, RPL7A, RPN1, RPS24, RPS6KA1, RPS6KA3, RPS6KA4, RPS6KA5, RPS8, RPS9, RRM1, RRM2, RRP12, RSL1D1, RSRC1, RSRC2, RTCB, RTRAF, RUVBL1, RUVBL2, SACM1L, SAE1, SARNP, SCCPDH, SCP2, SDHA, SEC22B, SEC23IP, SEC63, SEPTIN6, SEPTIN7, SEPTIN9, SF3A1, SF3A3, SF3B1, SF3B2, SF3B3, SFPQ, SFXN1, SGK3, SHMT2, SLC16A1, SLC16A3, SLC16A7, SLC1A5, SLC25A11, SLC25A3, SLC25A32, SLC25A4, SLC25A5, SLC25A6, SLC3A2, SLK, SMARCA4, SMARCA5, SMARCC1, SMC1A, SMC2, SMC3, SMC4, SMPD4, SMU1, SND1, SNRNP200, SNRNP27, SNRPB, SNRPD2, SORD, SPR, SPTAN1, SPTBN1, SRC, SRM, SRPK1, SRRM1, SRRT, SRSF1, SRSF11, SRSF2, SRSF3, SSB, SSBP1, ST13, STAG2, STIP1, STK10, STK11, STK24, STK25, STK26, STK3, STK33, STK35, STK38, STK38L, STK39, STK4, STMN1, STRAP, STRBP, STT3B, SUB1, SUCLG1, SUMO1, SUMO2, SUPT6H, SYNCRIP, TAF15, TAGLN2, TALDO1, TARS1, TBCA, TBK1, TCOF1, TCP1, TECR, TFRC, THRAP3, THYN1, TKT, TLN1, TM9SF3, TM9SF4, TMED10, TMEM109, TMEM33, TMPO, TMSB4X, TMX1, TNPO1, TOP1, TPI1, TPR, TPT1, TRAP1, TRIM28, TTLL12, TUBA1C, TUBB, TUBB4B, TUFM, TXN, TXNDC17, TXNDC5, TXNRD1, TYMS, U2AF2, U2SURP, UBA1, UBA2, UBA52, UBAP2L, UBE2D2, UBE2I, UBE2O, UBE2V2, UBR4, UGGT1, ULK3, UMPS, UNC13D, UPF1, UQCR10, UQCRC2, UQCRQ, USP14, USP7, VAPA, VARS1, VAT1, VAV1, VBP1, VCP, VDAC1, VDAC2, VIM, VKORC1L1, VPS29, VPS35, VPS4B, VTA1, WDR1, XPNPEP1, XPO1, XPO7, XPOT, XRCC5, XRCC6, XRN2, YARS1, YBX1, YBX3, YWHAB, YWHAE, YWHAG, YWHAQ, YWHAZ, ZAP70, ZGPAT, ZMPSTE24, ZRANB2
Column: mmc3.xlsx-Jurkat_cells_2-gene_name

Genes (2319): AAAS, AAK1, AAMP, AARS1, AARS2, AARSD1, AASDHPPT, ABCC1, ABCD3, ABCE1, ABCF1, ABCF2, ABHD10, ABHD14B, ABHD4, ABHD6, ABLIM1, ACAA1, ACAA2, ACACA, ACAD8, ACAD9, ACADM, ACADS, ACADVL, ACAP1, ACAT1, ACAT2, ACIN1, ACLY, ACO1, ACO2, ACOT13, ACOT7, ACOX1, ACP1, ACSF2, ACSF3, ACSL3, ACSL4, ACSS1, ACTL6A, ACTN4, ACTR10, ACTR1A, ACTR2, ACTR3, ADA, ADAR, ADAT2, ADD1, ADD3, ADH5, ADK, ADNP, ADSL, ADSS2, AFG3L2, AGK, AGL, AGO2, AGO3, AGPAT1, AGPAT5, AGPS, AHCY, AHCYL1, AHNAK, AHSA1, AHSG, AIFM1, AIMP1, AIMP2, AIP, AK2, AKAP8L, AKR1A1, AKR1B1, AKR7A2, AKT2, ALAD, ALB, ALDH16A1, ALDH18A1, ALDH1A1, ALDH5A1, ALDH6A1, ALDH9A1, ALDOA, ALG1, ALG8, ALYREF, AMPD2, ANAPC1, ANKFY1, ANKMY2, ANKRD17, ANKRD28, ANKRD44, ANP32B, ANP32E, ANXA1, ANXA11, ANXA2, ANXA6, ANXA7, AP1B1, AP1G1, AP2A1, AP2A2, AP2B1, AP2M1, AP2S1, AP3D1, AP3S1, APBB1IP, APEH, APEX1, API5, APIP, APMAP, APOA1, APPL1, APRT, AQR, ARAP1, ARCN1, ARF3, ARF4, ARF5, ARFGAP2, ARFGAP3, ARFGEF2, ARG1, ARHGAP1, ARHGAP4, ARHGAP45, ARHGDIA, ARHGDIB, ARHGEF1, ARHGEF2, ARHGEF6, ARID1A, ARID2, ARL2, ARL6IP4, ARL6IP5, ARMC6, ARMC8, ARPC1A, ARPC1B, ARPC2, ARPC3, ARPC4, ARRB2, ASH2L, ASMTL, ATAD2, ATE1, ATG3, ATG4B, ATIC, ATL3, ATP13A1, ATP1A1, ATP2A2, ATP2A3, ATP2B4, ATP2C1, ATP5F1A, ATP5F1B, ATP5F1C, ATP5F1E, ATP5MF, ATP5PB, ATP5PD, ATP5PO, ATP6V0A1, ATP6V0A2, ATP6V0D1, ATP6V1A, ATP6V1B2, ATP6V1G1, ATP6V1H, ATXN10, ATXN2L, ATXN3, AURKA, AURKB, BABAM1, BAG2, BANF1, BARD1, BAZ1A, BAZ1B, BCAP31, BCAS2, BCAS3, BCKDHA, BCL11B, BCLAF1, BCR, BDH1, BDH2, BIRC6, BLK, BLM, BLVRA, BMI1, BOP1, BPNT1, BRAT1, BRD1, BRD4, BRIX1, BUB3, BUD31, BYSL, BZW1, C18orf21, C18orf32, C1QBP, C1orf174, C8orf33, CA8, CACYBP, CAD, CALR, CAMK1D, CAMK2D, CAMK2G, CAMK4, CAMKK1, CAMKK2, CAND1, CANX, CAP1, CAPG, CAPN1, CAPNS1, CAPRIN1, CAPZA1, CAPZA2, CAPZB, CARHSP1, CARM1, CARMIL2, CARS1, CASP2, CASP3, CASP6, CASP7, CBFB, CBX3, CBX5, CCAR1, CCAR2, CCDC97, CCNC, CCNK, CCT2, CCT3, CCT4, CCT5, CCT6A, CCT7, CCT8, CD2BP2, CD5, CDC123, CDC23, CDC27, CDC37, CDC40, CDC42, CDC45, CDCA7, CDCA7L, CDK1, CDK10, CDK12, CDK13, CDK16, CDK17, CDK2, CDK4, CDK5, CDK6, CDK7, CDK9, CDKAL1, CDKL5, CDKN2AIP, CDSN, CEBPZ, CELF1, CELF2, CENPV, CEPT1, CERT1, CES3, CFAP20, CFL1, CHAF1A, CHAF1B, CHAMP1, CHCHD3, CHCHD4, CHD1, CHD1L, CHD4, CHEK1, CHEK2, CHERP, CHI3L2, CHM, CHORDC1, CHUK, CHURC1, CILK1, CISD1, CISD2, CKAP5, CLIC1, CLIC4, CLK1, CLK2, CLK3, CLK4, CLNS1A, CLPB, CLPX, CLTA, CLTB, CLTC, CLUH, CMAS, CMPK1, CMPK2, CMSS1, CMTR2, CNDP2, CNN2, CNOT1, CNOT10, CNOT2, COG6, COMMD4, COPA, COPB1, COPB2, COPG1, COPG2, COPS3, COPS5, COPS6, COPS7B, CORO1A, CORO1B, CORO1C, CORO7, COTL1, COX4I1, COX5A, COX5B, COXFA4, CPNE1, CPNE3, CPSF1, CPSF2, CPSF3, CPSF4, CPSF7, CPT1A, CPT2, CRBN, CRIP1, CRLF3, CRYBG1, CRYZ, CS, CSDE1, CSE1L, CSK, CSNK1A1, CSNK1D, CSNK2A1, CSNK2A2, CSNK2B, CSRP1, CSTB, CSTF1, CSTF2, CSTF3, CTBP1, CTNNBL1, CTPS1, CTR9, CTSA, CTSB, CTSD, CUL3, CUL4A, CUL4B, CWF19L1, CXXC1, CXorf38, CYB5B, CYB5R3, CYBC1, CYC1, CYCS, CYFIP1, CYFIP2, CYP4Z1, CYRIB, CZIB, DAD1, DAP3, DARS1, DAZAP1, DBN1, DBNL, DBR1, DCAF13, DCAF16, DCAF7, DCAKD, DCD, DCK, DCP2, DCPH1, DCPS, DCTD, DCTN1, DCTN2, DCTN4, DCTN5, DCTPP1, DCXR, DDAH2, DDB1, DDB2, DDHD2, DDI2, DDOST, DDX1, DDX17, DDX18, DDX20, DDX21, DDX23, DDX24, DDX27, DDX39A, DDX39B, DDX3X, DDX42, DDX46, DDX5, DDX50, DDX51, DDX6, DECR1, DECR2, DEF6, DEK, DENND1C, DENND3, DENND4C, DENR, DERL1, DFFA, DGKA, DGKZ, DHCR24, DHCR7, DHRS1, DHRS4, DHRS7, DHX15, DHX16, DHX29, DHX30, DHX33, DHX36, DHX9, DIAPH1, DIMT1, DIP2B, DIS3, DKC1, DLAT, DLD, DLST, DNAAF10, DNAAF5, DNAJA1, DNAJA2, DNAJB1, DNAJC11, DNAJC13, DNAJC2, DNAJC7, DNAJC9, DNM1L, DNM2, DNMT1, DNMT3A, DNPEP, DOCK11, DOCK2, DOCK7, DPP3, DPP9, DPYSL2, DRAP1, DRG1, DRG2, DSC1, DSG1, DSN1, DSP, DSTN, DSTYK, DTL, DTX3L, DTYMK, DUS3L, DUT, DYNC1H1, DYNC1I2, DYNC1LI1, DYNLL1, DYNLL2, DYNLT1, DYRK1A, ECH1, ECHS1, ECI2, EDC3, EDC4, EED, EEF1A1, EEF1B2, EEF1D, EEF1G, EEF2, EEFSEC, EFL1, EFTUD2, EGFR, EGLN1, EHD1, EI24, EIF1, EIF1AX, EIF2A, EIF2AK2, EIF2AK4, EIF2B1, EIF2B2, EIF2B3, EIF2B4, EIF2B5, EIF2D, EIF2S1, EIF2S2, EIF2S3, EIF3A, EIF3B, EIF3C, EIF3D, EIF3E, EIF3F, EIF3G, EIF3H, EIF3I, EIF3J, EIF3K, EIF3L, EIF4A1, EIF4A2, EIF4A3, EIF4E, EIF4G1, EIF4G2, EIF5, EIF5A, EIF5B, EIF6, EIPR1, ELAC2, ELAVL1, ELMO1, ELMOD2, ELOB, ELOC, ELOVL5, ELP1, ELP2, EMC4, EMC8, EMG1, EML3, ENO1, ENOPH1, EP300, EPHX2, EPRS1, ERAP1, ERAP2, ERCC3, ERCC6L, ERGIC1, ERH, ERI1, ERI3, ERLIN2, ERO1A, ERP29, ESD, ESYT1, ESYT2, ETF1, ETFA, ETFB, ETFDH, ETHE1, EVL, EWSR1, EXOC1, EXOC5, EXOSC1, EXOSC10, EXOSC3, EXOSC4, EXOSC7, EXOSC8, EXOSC9, EZH2, EZR, FABP5, FAF1, FAF2, FAHD1, FAHD2A, FAM120A, FAM120B, FAM76A, FAM76B, FANCD2, FANCI, FARSA, FARSB, FASN, FASTKD2, FBL, FBXO22, FBXO3, FBXO6, FCF1, FDFT1, FDPS, FDXR, FECH, FEN1, FER, FERMT3, FH, FHIP2A, FHL1, FHL2, FKBP1A, FKBP3, FKBP4, FKBP5, FKBP8, FLG, FLG2, FLII, FLNA, FLNB, FMNL1, FNBP1, FNDC3A, FRG1, FRYL, FTO, FTSJ3, FUBP1, FUBP3, FUS, FXR1, FYB1, G3BP1, G6PD, GABARAPL2, GABPA, GAK, GALE, GALK1, GALNT2, GAN, GANAB, GAPDH, GAPVD1, GAR1, GART, GAS2, GATD3, GBE1, GBF1, GBP1, GCAT, GCDH, GCLC, GCN1, GDI1, GDI2, GEMIN4, GEMIN5, GET3, GFM1, GFPT1, GGCT, GGH, GHITM, GIMAP1, GIMAP4, GIMAP5, GINS1, GINS3, GIT2, GLMN, GLOD4, GLRX, GLRX3, GLS, GLUD1, GLUL, GLYR1, GMDS, GMFB, GMFG, GMPPB, GMPS, GNAI2, GNAI3, GNAQ, GNAS, GNB1, GNB2, GNE, GNL1, GNL3, GNPAT, GNPDA1, GNPNAT1, GOT2, GPATCH8, GPI, GPS1, GRB2, GRHPR, GRK2, GRK3, GRK6, GRPEL1, GRSF1, GRWD1, GSDMD, GSK3A, GSK3B, GSPT1, GSR, GSS, GSTCD, GSTK1, GSTM1, GSTM3, GSTO1, GSTP1, GSTZ1, GTF2A2, GTF2H3, GTF2I, GTF3C1, GTF3C3, GTF3C4, GTPBP1, GTPBP4, GYS1, H1-10, H1-2, H1-3, H1-4, H1-5, H2AX, H2BC17, HACD2, HACD3, HACL1, HADH, HADHA, HADHB, HAGH, HARS1, HARS2, HAT1, HAUS4, HBB, HBG2, HBS1L, HCCS, HCFC1, HCLS1, HDAC1, HDAC2, HDAC3, HDAC6, HDGF, HDGFL2, HDHD2, HDLBP, HEATR1, HEATR3, HECTD3, HECTD4, HELLS, HERC2, HERC4, HERC5, HEXIM1, HIBADH, HIBCH, HINT1, HIRA, HK1, HK2, HLA-A, HLTF, HM13, HMBS, HMCES, HMGB1, HMGB2, HMGB3, HMGCS1, HMGN1, HNRNPA0, HNRNPA1, HNRNPA2B1, HNRNPA3, HNRNPAB, HNRNPC, HNRNPD, HNRNPDL, HNRNPF, HNRNPH1, HNRNPH2, HNRNPH3, HNRNPK, HNRNPL, HNRNPLL, HNRNPM, HNRNPR, HNRNPU, HNRNPUL1, HNRNPUL2, HP1BP3, HPF1, HPRT1, HRNR, HSD17B10, HSD17B11, HSD17B12, HSD17B4, HSD17B7, HSDL1, HSDL2, HSP90AA1, HSP90AB1, HSP90B1, HSPA14, HSPA1A, HSPA4, HSPA4L, HSPA5, HSPA8, HSPA9, HSPBP1, HSPD1, HSPE1, HSPH1, HTATSF1, HTT, HUWE1, IAH1, IARS1, IARS2, ICMT, IDE, IDH1, IDH2, IDH3A, IDH3B, IDI1, IFI16, IGF2BP1, IGF2BP3, IKZF1, IKZF2, ILF2, ILF3, ILK, ILKAP, IMMT, IMPA1, IMPDH1, IMPDH2, ING4, INPP4A, INPP5B, INTS1, INTS11, INTS13, INTS3, INTS8, INTS9, IPO11, IPO4, IPO5, IPO7, IPO8, IPO9, IQGAP1, IRAK1, IRAK4, IRF2BP1, ISG15, ISOC1, ITK, ITPA, ITPR2, IVD, IVNS1ABP, JUP, KARS1, KAT8, KATNB1, KBTBD11, KCNAB2, KCTD12, KDM1A, KDM1B, KDM2A, KDM2B, KDM3B, KHDRBS1, KHSRP, KIF11, KIF15, KIF2A, KIF2C, KIF4A, KIF5B, KIFC1, KLC1, KLHDC4, KPLCE, KPNA1, KPNA2, KPNA3, KPNA6, KPNB1, KPRP, KRI1, KRT1, KRT10, KRT13, KRT14, KRT16, KRT17, KRT2, KRT5, KRT6B, KRT78, KRT9, KYAT3, L2HGDH, LAMTOR5, LANCL1, LANCL2, LAP3, LARP1, LARS1, LARS2, LAS1L, LASP1, LBR, LCK, LCP1, LDHA, LDHB, LEF1, LETM1, LGALS1, LGALS9, LIG1, LIG3, LIG4, LIMD2, LIMK1, LIMK2, LIMS1, LMAN2, LMNB1, LOC102724594, LONP1, LPCAT1, LPCAT3, LPP, LPXN, LRBA, LRPPRC, LRRC47, LRRC57, LRRC59, LRRFIP1, LRWD1, LSG1, LSM12, LSM2, LSM4, LSM6, LSM7, LSS, LTA4H, LUC7L, LUC7L2, LUC7L3, LYPLA1, LYPLA2, LYPLAL1, MACROD1, MACROH2A1, MAD2L1, MAEA, MAGOHB, MAP1A, MAP1S, MAP2K1, MAP2K2, MAP2K6, MAP3K4, MAP3K7, MAP4, MAP4K1, MAP4K2, MAP4K4, MAP4K5, MAPK1, MAPK12, MAPK14, MAPK3, MAPK8, MAPK9, MAPKAPK3, MAPRE1, MAPRE2, MARCHF5, MARCKSL1, MAST3, MASTL, MAT2A, MAT2B, MATR3, MAVS, MBD1, MBNL1, MBOAT7, MCCC2, MCEE, MCM2, MCM3, MCM4, MCM5, MCM6, MCM7, MCMBP, MCTS1, MDC1, MDH1, MDH2, MDN1, ME2, MED1, MED14, MED16, MED20, MED23, MEPCE, MERTK, METAP1, METTL13, METTL14, METTL16, METTL26, METTL3, MGLL, MGMT, MICAL1, MIF, MINK1, MIOS, MIS18A, MKI67, MKLN1, MKRN2, MMS19, MOB1B, MOB4, MOCS1, MOCS2, MORF4L1, MOV10, MPP1, MPST, MRPL14, MRPL20, MRPL3, MRPL37, MRPL39, MRPL46, MRPL53, MRPS2, MRPS21, MRPS34, MRPS5, MSI2, MSN, MSTO1, MT-ATP6, MT-ATP8, MT-CO2, MTA1, MTA2, MTA3, MTCH1, MTCH2, MTF2, MTHFD1, MTHFD1L, MTMR1, MTPAP, MTPN, MTREX, MTX1, MVB12A, MVD, MYBBP1A, MYD88, MYEF2, MYG1, MYH10, MYH9, MYL6, MYO18A, MYO1B, MYO1G, MYO7B, MYO9B, MZT1, NAA10, NAA15, NAA35, NAA40, NAA50, NACC1, NAE1, NAGK, NAMPT, NANS, NAP1L1, NAP1L4, NAPA, NARS1, NARS2, NASP, NAT10, NAXD, NAXE, NBAS, NBEAL2, NCAPD2, NCAPD3, NCAPG, NCAPG2, NCAPH, NCBP1, NCKAP1L, NDRG1, NDRG3, NDUFA10, NDUFA2, NDUFA7, NDUFB5, NDUFS1, NDUFS2, NDUFS3, NDUFS6, NDUFS7, NDUFV1, NDUFV2, NECAP2, NEK1, NEK2, NEK7, NEK9, NELFB, NFATC2, NFKB1, NFX1, NFXL1, NHERF1, NHLRC2, NHP2, NIP7, NIPSNAP1, NIPSNAP2, NISCH, NIT1, NIT2, NKAP, NKRF, NLE1, NLN, NMD3, NME2, NMI, NMT1, NNT, NOAZFP, NOC2L, NOL10, NOL11, NOL6, NOL9, NOLC1, NOMO2, NONO, NOP14, NOP2, NOP56, NOP58, NOSIP, NPEPPS, NPLOC4, NPM1, NQO1, NQO2, NRAS, NRDC, NSA2, NSD2, NSD3, NSDHL, NSF, NSMAF, NSMCE2, NSUN2, NSUN5, NT5C3B, NT5DC1, NT5DC2, NTMT1, NTPCR, NUBP2, NUCLEOLIN, NUDC, NUDCD1, NUDT1, NUDT21, NUDT3, NUMA1, NUP107, NUP133, NUP153, NUP155, NUP160, NUP188, NUP205, NUP210, NUP214, NUP37, NUP43, NUP50, NUP54, NUP62, NUP85, NUP88, NUP93, NUP98, NUTF2, NXF1, OARD1, OAS3, OCIAD2, OGA, OGDH, OLA1, ORC3, ORC5, OSBP, OSBPL8, OSBPL9, OSGEP, OXCT1, OXSR1, P4HB, PA2G4, PAAF1, PABPC1, PABPC4, PABPN1, PAF1, PAFAH1B1, PAFAH1B3, PAICS, PAK1, PAK1IP1, PAK2, PALM2AKAP2, PANK2, PAPSS1, PARK7, PARN, PARP1, PARP16, PAXIP1, PBK, PBRM1, PCBP1, PCBP2, PCCB, PCID2, PCK2, PCMT1, PCNA, PCYT2, PDCD11, PDCD2L, PDCD6IP, PDE12, PDHA1, PDHB, PDIA3, PDIA4, PDIA6, PDLIM1, PDLIM5, PDPR, PDS5A, PDS5B, PDXDC1, PDXP, PEBP1, PEF1, PELI2, PELO, PES1, PEX11B, PFAS, PFDN2, PFDN4, PFDN5, PFKL, PFKP, PFN1, PFN2, PGAM1, PGAM5, PGD, PGGT1B, PGK1, PGLS, PGM1, PGM2, PGP, PHB1, PHB2, PHF10, PHF5A, PHF6, PHGDH, PHIP, PHKB, PHPT1, PI4KA, PIGU, PIK3C3, PIK3CA, PIK3CD, PIKFYVE, PIP4K2A, PITPNA, PITPNB, PITRM1, PKM, PKN1, PKP1, PLAA, PLCG1, PLCG2, PLEC, PLEKHA2, PLK1, PLRG1, PM20D2, PML, PMPCA, PMPCB, PMS2, PMVK, PNKP, PNN, PNP, PNPLA6, PNPT1, POC1A, POGZ, POLA1, POLA2, POLB, POLD1, POLD2, POLD3, POLE, POLR1E, POLR1F, POLR2A, POLR2B, POLR2G, POLR2L, POLR3A, POLR3B, POP1, POP5, PPA1, PPA2, PPAN, PPAT, PPIA, PPIB, PPID, PPIE, PPIF, PPIG, PPIH, PPIL1, PPIL2, PPIL3, PPM1G, PPME1, PPP1CA, PPP1CB, PPP1CC, PPP2CA, PPP2CB, PPP2R1A, PPP2R1B, PPP2R2A, PPP2R5C, PPP2R5D, PPP3CA, PPP3CC, PPP4R3A, PPP5C, PPP6C, PPP6R3, PPT1, PPWD1, PRDX1, PRDX2, PRDX3, PRDX5, PRDX6, PREB, PREP, PRIM2, PRKAA1, PRKACA, PRKAG1, PRKAR1A, PRKCA, PRKCB, PRKCH, PRKCQ, PRKD3, PRKDC, PRKRA, PRMT1, PRMT3, PRMT5, PRORP, PRP4K, PRPF19, PRPF3, PRPF4, PRPF40A, PRPF6, PRPF8, PRPS1, PRPS2, PRPSAP2, PRSS3, PSAT1, PSIP1, PSMA1, PSMA2, PSMA3, PSMA4, PSMA5, PSMA6, PSMA7, PSMB1, PSMB10, PSMB2, PSMB3, PSMB4, PSMB5, PSMB6, PSMB7, PSMB8, PSMC1, PSMC2, PSMC3, PSMC4, PSMC5, PSMC6, PSMD1, PSMD10, PSMD11, PSMD12, PSMD13, PSMD14, PSMD2, PSMD3, PSMD4, PSMD6, PSMD8, PSMD9, PSME1, PSME2, PSME3, PSME3IP1, PSME4, PSMG1, PSMG2, PTBP1, PTCD3, PTDSS1, PTER, PTGES3, PTGR2, PTK2B, PTP4A2, PTPA, PTPN1, PTPN11, PTPN23, PTPN6, PTPRC, PUM2, PUM3, PUS1, PWP1, PWP2, PXMP2, PXN, PYCR2, PYCR3, PYGB, QNG1, QRICH1, QRSL1, QTRT1, QTRT2, RAB10, RAB14, RAB1A, RAB21, RAB3GAP1, RAB3GAP2, RAB5C, RAB7A, RAB8A, RAB8B, RABEPK, RABGAP1, RABGEF1, RABGGTA, RABGGTB, RABL3, RAC1, RAC2, RACK1, RAD18, RAD21, RAD50, RAE1, RAI1, RALGAPB, RALY, RAN, RANBP1, RANBP2, RANGAP1, RAP1B, RAP1GAP2, RAP1GDS1, RARS1, RASAL3, RB1, RBBP4, RBBP5, RBBP6, RBBP7, RBM10, RBM14, RBM17, RBM22, RBM28, RBM39, RBM4, RBM8A, RBMS1, RBMX, RBPJ, RBX1, RCC1, RCC2, RCSD1, RDH11, RECQL, REEP5, RELA, RER1, RFC2, RFC3, RFC4, RFC5, RHOA, RHOG, RHOT1, RIF1, RIGI, RING1, RIPK1, RLIG1, RMC1, RMDN1, RMND5A, RNASEH2A, RNASEH2B, RNF114, RNF14, RNF20, RNF213, RNF40, RNH1, RNMT, RNPEP, RNPS1, RO60, ROCK1, RP2, RPA1, RPA2, RPA3, RPIA, RPL10, RPL10A, RPL11, RPL12, RPL13, RPL13A, RPL14, RPL15, RPL17, RPL18, RPL18A, RPL19, RPL21, RPL22, RPL23, RPL23A, RPL24, RPL26, RPL27, RPL27A, RPL28, RPL29, RPL3, RPL30, RPL31, RPL32, RPL34, RPL35, RPL35A, RPL36, RPL37, RPL37A, RPL38, RPL4, RPL5, RPL6, RPL7, RPL7A, RPL8, RPLP0, RPLP1, RPLP2, RPN1, RPP30, RPP40, RPS10, RPS11, RPS12, RPS13, RPS14, RPS15A, RPS16, RPS17, RPS18, RPS19, RPS2, RPS20, RPS21, RPS23, RPS24, RPS25, RPS26, RPS27A, RPS28, RPS29, RPS3, RPS3A, RPS4X, RPS5, RPS6, RPS6KA1, RPS6KA3, RPS6KA4, RPS6KA5, RPS7, RPS8, RPS9, RPSA, RRBP1, RRM1, RRM2, RRP1, RRP12, RRP1B, RRP9, RSL1D1, RSL24D1, RSRC1, RTCA, RTCB, RTF1, RTF2, RTRAF, RUFY1, RUVBL1, RUVBL2, RXRA, SAAL1, SACM1L, SAE1, SAFB, SAMD9, SAMM50, SAP18, SAR1A, SARS2, SART3, SATB1, SBF1, SCAF1, SCAF4, SCCPDH, SCD, SCFD2, SCML2, SCP2, SCRN1, SCYL2, SDAD1, SDHA, SDHB, SDR39U1, SEC13, SEC16A, SEC22B, SEC23A, SEC23B, SEC23IP, SEC24B, SEC24C, SEC24D, SEC31A, SEC61A1, SEH1L, SENP3, SEPHS1, SEPSECS, SEPTIN1, SEPTIN5, SEPTIN6, SEPTIN7, SEPTIN9, SERBP1, SERINC5, SERPINA1, SERPINB12, SERPINB8, SET, SF1, SF3A1, SF3A2, SF3A3, SF3B1, SF3B2, SF3B3, SF3B5, SF3B6, SFPQ, SFXN1, SGK3, SGTA, SH2D1A, SH3BGRL3, SH3GL1, SH3GLB2, SHMT1, SHMT2, SIN3A, SINHCAF, SKIC3, SKP1, SLC16A3, SLC1A5, SLC25A1, SLC25A10, SLC25A11, SLC25A19, SLC25A20, SLC25A22, SLC25A3, SLC25A32, SLC25A4, SLC25A5, SLC2A1, SLC35B2, SLC35E1, SLC43A3, SLC67A1, SLC7A5, SLFN11, SLFN5, SLIRP, SLK, SMAD2, SMAD3, SMARCA4, SMARCA5, SMARCAD1, SMARCB1, SMARCC1, SMARCC2, SMARCD1, SMC1A, SMC2, SMC3, SMC4, SMC5, SMC6, SMCHD1, SMG8, SMPD4, SMS, SMU1, SMYD2, SMYD3, SMYD5, SND1, SNRNP200, SNRNP40, SNRNP70, SNRPA, SNRPA1, SNRPB, SNRPD2, SNRPD3, SNRPG, SNU13, SNX6, SOAT1, SON, SORD, SPAG9, SPCS2, SPR, SPRR1B, SPRR2A, SPTAN1, SPTBN1, SPTLC1, SPTLC2, SQOR, SRC, SRI, SRM, SRP14, SRP19, SRP54, SRP68, SRP72, SRP9, SRPK1, SRPK2, SRPRA, SRPRB, SRRM1, SRRM2, SRRT, SRSF1, SRSF10, SRSF11, SRSF2, SRSF3, SRSF4, SRSF5, SRSF6, SRSF7, SRSF9, SSB, SSBP1, SSRP1, SSU72, ST13, STAG2, STAM, STAT1, STAT2, STAT3, STAU1, STING1, STIP1, STK11, STK24, STK25, STK26, STK3, STK33, STK35, STK38, STK38L, STK39, STK4, STMN1, STOML2, STRAP, STRBP, STRN3, STT3A, STT3B, STXBP2, STXBP3, SUB1, SUCLA2, SUCLG1, SUCLG2, SUGP2, SUGT1, SUMO1, SUMO2, SUPT16H, SUPV3L1, SURF2, SUZ12, SYNCRIP, SYNE2, TAF15, TAF2, TAGLN2, TALDO1, TAOK2, TAOK3, TAP2, TARBP1, TARDBP, TARS1, TARS2, TASOR, TATDN1, TBC1D1, TBC1D15, TBC1D24, TBC1D4, TBC1D9B, TBCA, TBCB, TBCD, TBCE, TBK1, TBL1XR1, TBL2, TBL3, TBP, TCEA1, TCERG1, TCOF1, TCP1, TDP1, TDP2, TDRD7, TECR, TELO2, TERF2IP, TEX30, TFAM, TFG, TGFBRAP1, THAP11, THEMIS, THOC1, THOC2, THOC3, THOC5, THOC6, THOP1, THRAP3, THUMPD1, THUMPD3, THYN1, TIA1, TIAL1, TIMCC, TIMM23, TIMM50, TIPRL, TK1, TKFC, TKT, TLE3, TLE4, TLK1, TLK2, TLN1, TM9SF2, TM9SF3, TMA16, TMCO1, TMED10, TMEM109, TMEM11, TMEM135, TMEM147, TMEM205, TMEM214, TMEM245, TMEM263, TMEM33, TMEM41A, TMLHE, TMOD3, TMPO, TMX1, TMX2, TNPO1, TNPO2, TNPO3, TOMM20, TOMM40, TOMM70, TOP1, TOP2A, TOP2B, TOP3B, TOR1AIP1, TP53BP1, TPI1, TPM3, TPM4, TPMT, TPP2, TPR, TPX2, TRA2B, TRAP1, TRAPPC1, TRAPPC11, TRAPPC3, TRAPPC8, TRIM21, TRIM25, TRIM28, TRIM33, TRIP12, TRIP13, TRMT1, TRMT10C, TRMT112, TRMT1L, TRMT2A, TRMT5, TRRAP, TSFM, TSG101, TSLIG3B, TSN, TSNAX, TTC27, TTC39C, TTC4, TTF2, TTLL12, TUBB, TUBB4A, TUBG1, TUBGCP2, TUFM, TWF2, TXN, TXNDC17, TXNDC5, TXNL1, TXNL4A, TXNRD1, TYK2, TYMS, TYW3, U2AF2, U2SURP, UAP1, UBA1, UBA2, UBA3, UBA5, UBA6, UBAC2, UBAP2, UBAP2L, UBASH3B, UBE2D3, UBE2F, UBE2I, UBE2M, UBE2O, UBE2V1, UBE3A, UBL5, UBR1, UBR2, UBR4, UBR5, UBR7, UBTF, UCHL3, UCHL5, UFD1, UGDH, UGGT1, UHRF1, UMPS, UNC13D, UNC45A, UNG, UPF1, UPF2, UQCRC1, UQCRC2, UQCRFS1, URB1, URB2, UROD, USO1, USP10, USP11, USP13, USP14, USP24, USP3, USP34, USP39, USP48, USP5, USP7, USP9X, UTP18, UTP20, UTP4, UTP6, VAMP7, VAPA, VARS1, VARS2, VAT1, VAV1, VAV3, VBP1, VCP, VDAC1, VDAC2, VDAC3, VIM, VKORC1, VPS11, VPS13C, VPS16, VPS26B, VPS26C, VPS28, VPS29, VPS33B, VPS35, VPS35L, VPS36, VPS39, VPS4A, VPS8, VRK1, VTA1, WARS1, WASF2, WDFY1, WDHD1, WDR1, WDR11, WDR12, WDR18, WDR26, WDR3, WDR36, WDR37, WDR43, WDR45, WDR48, WDR5, WDR62, WDR70, WDR73, WDR75, WDR76, WDR77, WDR82, WDR83, WDR89, WIPI2, WRN, WRNIP1, XAB2, XPNPEP1, XPNPEP3, XPO1, XPO5, XPO7, XPOT, XRCC1, XRCC5, XRCC6, XRN1, XRN2, YARS1, YBX1, YES1, YKT6, YPEL5, YTHDF2, YWHAB, YWHAE, YWHAG, YWHAH, YWHAQ, YWHAZ, ZAP70, ZC3H11A, ZC3H14, ZC3H15, ZC3H7A, ZC3HAV1, ZC3HAV1L, ZC3HC1, ZCCHC17, ZFR, ZMIZ1, ZMPSTE24, ZMYM1, ZMYM2, ZMYM3, ZMYM4, ZMYND11, ZNF207, ZNF22, ZNF280C, ZNF326, ZNF346, ZNF451, ZNF512, ZNF598, ZNF800, ZNRD2, ZRANB2, ZYX, ZZEF1
Column: mmc3.xlsx-Jurkat_cells_3-gene_name

Paper: PMC12076712 (part 7 of 13)
